Paper: PMC12438089
Gene lists read by software from the paper's tables and supplementary files (Rummagene). Names were converted to human gene symbols, whatever the organism studied; row order is not kept.

Column: crc-25-0170_supplementary_data_file_1_suppsd1.xlsx-Panter_genes-List_of_genes_in_Panther_pathway
Genes (141): AKT1 AKT2 AKT3 ANGPT1 ANGPT2 APC APC2 ARAF ARHGAP1 ARHGAP8 AXIN1 BAD BIRC5 BRAF CASP9 CRK CRKL CTNNB1 DLK1 DLL1 DLL3 DLL4 DOK2 DVL1 DVL2 DVL3 EFNB1 EFNB2 EPHB1 EPHB2 EPHB3 ETS1 F2R F3 F7 FGF1 FGFR1 FOS FRS2 FZD1 FZD2 FZD3 FZD5 GRB14 GRB7 GSK3B HIF1A HRAS HSPB1 JAG1 JAG2 JAK1 JUN KDR MAP2K1 MAP2K2 MAP2K4 MAP3K1 MAPK1 MAPK14 MAPK3 MAPK8 MAPKAPK2 MAPKAPK3 NCK1 NCK2 NOS3 NOTCH1 NOTCH2 NOTCH4 NRAS PAK1 PAK2 PAK3 PDGFA PDGFB PDGFC PDGFD PDGFRA PDGFRB PIK3C2A PIK3C2B PIK3C3 PIK3CA PIK3CB PIK3CD PIK3CG PIK3R1 PIK3R2 PIK3R3 PLA2G4A PLA2G4C PLA2G4D PLCG1 PLCG2 PLD1 PLD2 PRKCA PRKCB PRKCD PRKCE PRKCG PRKCH PRKCI PRKCQ PRKCZ PRKD1 PRKD2 PRKD3 PTK2 PTPRB PXN RAF1 RASA1 RBPJ RBPJL RHOA RHOB RHOC SH2D2A SHC1 SHC2 SOS1 SPHK1 SPHK2 SRC STAT1 STAT3 TCF7 TCF7L2 TEK VEGFA WNT1 WNT10A WNT10B WNT2 WNT2B WNT5A WNT5B WNT7A WNT7B

Column: crc-25-0170_supplementary_data_file_1_suppsd1.xlsx-KEGG_genes-List_of_genes_in_KEGG
Genes (76): AKT1 AKT2 AKT3 BAD CASP9 CDC42 CHP1 CHP2 HRAS HSPB1 JMJD7-PLA2G4B KDR KRAS MAP2K1 MAP2K2 MAPK1 MAPK11 MAPK12 MAPK13 MAPK14 MAPK3 MAPKAPK2 MAPKAPK3 NFAT5 NFATC1 NFATC2 NFATC3 NFATC4 NOS3 NRAS PIK3CA PIK3CB PIK3CD PIK3CG PIK3R1 PIK3R2 PIK3R3 PIK3R5 PLA2G10 PLA2G12A PLA2G12B PLA2G1B PLA2G2A PLA2G2C PLA2G2D PLA2G2E PLA2G2F PLA2G3 PLA2G4A PLA2G4B PLA2G4E PLA2G5 PLA2G6 PLCG1 PLCG2 PPP3CA PPP3CB PPP3CC PPP3R1 PPP3R2 PRKCA PRKCB PRKCG PTGS2 PTK2 PXN RAC1 RAC2 RAC3 RAF1 SH2D2A SHC2 SPHK1 SPHK2 SRC VEGFA
